Source: Rummagene, which extracts columns of genes from supplementary tables. Genes are given as human symbols even where the study used another organism, and not in the table's order.

Genes (887): TUT1, APLNR, BLTP1, DAPK3, FAM193A, ZZEF1, NYNRIN, USP34, CC2D1A, ERMN, SLC22A12, OR4D11, HMGA2, NEK1, ZNF614, CEP83, RAX, CLSPN, DMP1, OR52N1, CHD8, MYH1, FAM13A, AXDND1, MC1R, H1-5, NIBAN3, GJA8, RFX6, FAM86B1, RGS9, SLC26A11, SORCS3, BRAF, OSMR, ROBO2, GPR183, OR51L1, PRF1, S100PBP, ODAD4, OR1K1, OR8H3, DSEL, AMBRA1, YEATS2, OR9A4, DMPK, SERPINH1, ZNF589, NAV3, OR51T1, SEM1, ALDH1B1, LRRK2, REG1B, HERC1, ALPK1, MYH7, MROH7, SLAIN2, OR13C3, KCNH8, CFAP77, OR10A3, DCUN1D5, MAP3K1, PKD1L1, TUBD1, ZNF358, MRGPRF, SIK3, KIF6, MYLK3, NSD1, DCUN1D1, STK11, POLR3H, PLD5, HEPACAM2, IL6, RSBN1L, MAGEC1, PTPN11, ZSWIM4, FAM163A, GRIK3, GABRB2, OR51A4, PCK1, HOOK1, USP9Y, NIT2, FXYD2, SLC4A11, MMEL1, ACVR1C, DRD4, OR5H14, DNAAF4, OSBPL2, TMC1, TSPEAR, PRDM12, ATM, ZNF652, MANEAL, CMTR2, C2orf42, KRT84, OR1D4, NMNAT1, PCDH15, SIGLECL1, HDX, OR2A25, ARHGAP30, AMPD1, SCTR, KCTD7, MYH11, OR2M7, CAVIN4, OR2T4, NDUFV3, IDO1, CNOT1, CCDC142, ZDHHC4, SLC15A1, SGCA, PRX, LYN, NXPE3, DECR2, TAS2R40, DRD5, RAB20, NAA20, KIF26B, EFCAB5, IQCE, TET1, INTS6L, CSF3R, KDM3B, FAM13C, KIAA1549, FMO4, ZNF462, OR5D16, INTS5, SZT2, MARCHF4, KRTAP5-6, HOXB5, CASP8AP2, PIP5K1A, CUL7, FERMT1, PNKD, MYOZ1, CACNA2D1, OR52M1, TEX47, FMN2, MCOLN3, NACA, KCNC2, NF1, USP48, DGAT1, KIAA1210, THADA, HRAS, BRD10, B3GNT4, GJB3, LRRC49, SLC35G3, OR6V1, ARMH4, SRRM3, REXO1, CHRM3, CREB3L2, POFUT1, RMDN2, ZNF16, SNAP25, NLGN1, PELI2, EVI5, RAB3C, ATRIP, CFAP44, TMEM132D, ICE1, IL2RB, IDH2, GABRB3, ZNF493, TMEM151B, PRAMEF7, SLC7A10, TAS2R1, IFT122, INPP1, GABBR2, PLCXD3, ZSWIM8, TMEM161A, NPM3, TREH, OR4D5, RAB14, IFNG, NME9, PHF24, OR4C46, MYH4, SERPINB11, UBE2A, TLK1, CD82, DIO3, PPOX, ARVCF, SOS1, RTN1, DDI2, TAGAP, ABHD2, UGT2B7, C8orf34, HSPA14, XIRP1, SMC4, ZYG11A, CYP4F2, FMO2, OTOF, SYDE2, IPO9, TCHH, DNAH7, RIPOR3, MROH9, CYP3A4, ZNF624, CLPTM1, TICRR, GABRB1, SLC6A3, CATSPER2, OR2A12, TSLP, PTPRJ, KIF3B, KRT6B, SPAG17, FDXR, CD36, BLTP2, KRABD5, SVIL, GALC, UGT1A6, KAT6A, CCDC27, OR1D2, GRM3, ZNF470, GRM8, OR2J2, JKAMP, MAGEE2, ZNF451, RUNX1T1, MTMR4, OR1A1, PPP1R21, SI, USP29, PPL, ACE, MAST1, POTEB2, SLCO1B1, GEN1, OR4D2, MAGEC2, RC3H1, PRAMEF1, USP9X, SLC27A2, RBM11, ELAPOR1, ZNF518B, PDE4DIP, RERE, HS3ST2, CASC3, KCNQ3, CCDC63, PRAMEF12, SF3B4, TMEM132B, SMC5, TEX14, ACP1, CD14, WDR37, FLT3, DAGLA, LTN1, SPATA31D1, USP54, OR5M11, RC3H2, PTEN, KIZ, MAP3K9, TSGA10, GRIN2B, HPS5, CFAP54, RAB4B, ZNF296, OR2T3, DPYS, ACP4, RAD54L2, OR2G2, OR14I1, NOMO1, ZNF518A, OR8H2, TNPO1, ZFP69B, EFCAB12, ZIC1, MAP9, ZFYVE9, INO80D, SYCP2, TRO, KCNA6, HELB, AMER1, SPOCD1, LMNTD1, ZSWIM3, AP1G1, ZNF469, MON2, TMEM62, MYO15B, ZNF700, UCHL5, OLFML2A, TRIOBP, SLC35C1, NLRP8, ZNF365, ZDBF2, FAM169A, ARHGAP45, CA4, PCBP2, UBR4, PDZRN4, CIC, BNIP3L, SLC7A14, ARHGEF17, ZNF383, ASTN2, GSDMA, SEC31B, PRR14, LDLRAD2, ASCC2, NIBAN1, TARBP1, IHO1, FAM133A, CCDC71, BDP1, FHOD3, ABCB5, ITIH5, TAS2R20, FYB2, DNAJB2, TMC2, OR4S1, OR2T1, AJAP1, SLCO2A1, GNAZ, HTR5A, LYST, IMPG2, ZNF804A, SLC6A1, SMCHD1, ZNF404, FNDC11, UBQLN3, SLC1A6, LINS1, DRD1, OLFML2B, LRRC37A2, GCNT2, TRIP11, LARP1B, ZBTB43, KCNJ6, MYH13, HRH2, PRSS1, PCNX2, FHL2, GPI, SSTR4, CUL9, TF, CSTF3, PJVK, AQP3, OPN1MW2, GAL3ST3, RNF180, KCNJ11, COL5A3, LRP4, AKAP6, KIF5C, DCAF7, LHFPL6, ABCB1, PAPPA2, INMT, CT47B1, SLC35G5, GREB1, NUP205, DET1, SMG8, OR2D3, SH3TC1, ZNF536, MBTPS1, AMFR, COL1A2, PSMD5, NCAPD3, ZNF100, CHTOP, ZCCHC8, FLRT2, ODF4, TPM4, AGTPBP1, CA10, STS, OR4K1, PSMA1, MYO3B, ITGA8, PKDREJ, RNF213, TRIP12, OR6C74, BCL11A, CCDC17, GNB1L, LRRC43, TAOK1, AFTPH, OR4X1, NF2, FITM1, VANGL2, ACTL6B, PARM1, RPN2, CTC1, DYNC1H1, TET3, RBM12B, ANKRD36B, NACAD, IQUB, GPR139, MAPKBP1, RELCH, WNT9A, TYR, ZNF236, SPATA31G1, DLGAP2, WFDC9, OR5W2, C10orf71, HSP90AA1, KRAS, ZNF816, SNRNP40, ESX1, IDH1, DES, DNAAF11, MEIS1, OR5T1, GON4L, ANKRD33, TRPM6, OR5K2, GPAM, SNN, SERPINB3, OR10AG1, MROH5, CYP4F12, AFF3, NHS, TLK2, MYO9A, TMEM255B, DBX1, CDC45, OR52I2, KCNA1, DOCK4, GPR85, ST6GALNAC3, CHRNA7, ZNF7, EP400, TRPM1, TMCC1, MAP3K13, SULT1B1, LSM2, PHKB, GBF1, SEPTIN12, SLC17A6, LRRCC1, ZNF366, CPED1, CTNNB1, ROBO4, GABRA6, GUSB, BPTF, ZNF804B, TOP3B, ZNF233, TFB1M, MT1HL1, C8orf74, SLC13A1, CCDC83, NLRP13, GMPR2, TALDO1, HID1, ZNF711, ALG10B, ZNF646, PIP4P2, FCHSD2, CCDC141, KIF2B, GLA, ALS2, PUS3, IL16, PRTN3, SRCAP, SPZ1, NUSAP1, EDEM2, TMEM259, C12orf42, XIRP2, WIZ, OR4M1, BFAR, MDH1B, HAO1, RP1L1, SORL1, EVPL, NPAP1, IRX5, KIAA0319L, MYH9, RIF1, ANKLE1, OR4S2, CDK4, RBM20, OR2T6, ULK1, PPFIA4, HYDIN, TAF6L, GSDMC, NLRP6, CHGB, DIO2, CSHL1, CARD6, PCGF3, SAMD9, POM121, GPR50, SMIM12, KCNJ2, SMC6, SLX4IP, TAF1C, UBE3D, FOXP2, KHDC4, MPHOSPH10, TTC38, CSTPP1, STYXL2, MYORG, AMZ1, TPRKB, ABCA13, ZNF521, HTR2C, OR5M8, SLCO1C1, FLOT1, CCT8L2, GCNA, CEP85, CYP27A1, GPR156, POU4F2, CFAP20DC, GLB1L2, TCN1, OR2B2, OR4Q3, RANBP17, CCDC186, REG3G, NPC1L1, CFAP61, TIA1, ARHGEF25, CD151, TMEM106B, PRRG1, SUCO, PRDM13, CHCHD6, WSCD2, TM9SF3, IDO2, ARC, HR, INTS1, LLGL1, HIPK1, TSC22D2, OR51Q1, DCAF12L2, PRC1, GABRA4, ABLIM3, AKAP9, OR2L13, BCORL1, FGFR3, RUFY3, IL4R, PKP3, TAF3, CYP2C18, CDKN2D, ATXN7, OR51I2, RAD51AP2, MEI1, MROH2B, LASP1, TRRAP, TP53, SLC17A1, AFF2, MOCS3, TRPC4AP, ARHGEF10L, WT1, POF1B, KMT5B, SH3TC2, TPPP2, PKD2, FKBP6, PAN3, DOCK2, PRRC2A, ZRSR2, ARHGAP36, PPP1R3A, OR4A5, CDV3, MED12L, GBP5, SAGE1, TTLL7, NIN, DCDC1, OR5B3, CGB8, ZYG11B, RELN, DCST1, ZNF319, C3orf52, USP24, OR4D9, VCAN, GPAA1, UGT2A2, SPATA31H1, KIAA1549L, RASSF9, TAS2R8, UGT3A2, SLC6A16, P2RY1, OR2C3, MAGEA12, SELPLG, ZPLD1, DCAF12L1, SMC1B, KRTAP20-2, HAO2, TRAF3, ANKRD30BL, B4GALNT1, TMEM215, OR6F1, TFAP2D, ZNF761, ACE2, FBXL13, OR7A17, CCDC88A, FBXW12, FSCB, SACS, DCAF1, CFLAR, EFR3A, ALMS1, OR4K5, ZNFX1, WASF3, S1PR1, NFAT5, NPSR1, PLGRKT, RP1, VAMP1, SMAD4, SCN1A, PRIMPOL, BRINP3, WFS1, TRPS1, HPS6, GNAQ, OR52N5, SULF1, MN1, SHCBP1L, CES3, SERPINA9, ZFP64, FSTL5, HTT, EEF1A1, PDGFRA, GABRG2, NRAS, SETD5, HSPA1B, WDR27, KIF4A, DLEC1, ANKHD1, OR51G2, TEX55, TEX15, DPY19L2, CNNM1, ABCC9, APOB, NETO1, INCENP, FAM237A, DISP3, PRAMEF2, KIF20B, DSPP, DNAH8, FAM120B, BNC1, ZNF407, MCC, STRC, GOLGA3, RFX2, TCIRG1, TENM4, SCN5A, PRDM1, TMEM225, MIPEP, SYDE1, UROC1, SPPL2B, HIVEP1, AP3B2, N4BP1, MT3, TRMT10C, ARID5B, MUC16, CCDC136, AFF4, GOLGA6L7, ZBED8, CEP164, NEXMIF, CHST1, RADX, MYH15, SF3B1, OR6Y1, CNTLN, CREB3L3, SNAPC4, MLLT10, BSN, CACNA1E, ROCK1, OR8K5, SLC2A14, EGFR, MOGAT3, ACSBG2, CCDC180, CWH43, POU2AF1, NINL, TRIM58, OR5B21, SYNPO2, PSMA8, KCNQ5, RBM33, SLC45A1, OR10K2, KPRP, DST, IL12RB2, RNF40, YY2, PDZRN3, EYA1, SPHKAP
Column: supptable1_tcgapancancer_cox_regression_bbab256.xlsx-GLASSO-gene_id
Caption: in several aspects. First, the selected model included a very small number of variables (**Supplementary Table 1**)  Click here for additional data file

Genes (681): SORL1, LIPE, ERC2, SI, ARHGAP36, TRIM58, MYH7, NME9, EPHA5, SULF1, HPS6, TTLL7, MAGEA12, ALG10B, SULT1B1, TET1, PKD2, FDXR, MCOLN3, KIF26B, DTNA, FYB2, DNAH8, MLLT10, GABRG2, CDH9, TYR, IL16, ADAMTSL3, LMNTD1, ZNF804B, PJVK, IDH2, GSDMA, CGB8, HAO1, AKAP9, KIF20B, GBF1, PRICKLE1, RBM11, GSDMC, ZNF451, ZIC1, ATP13A3, ZNF536, NPAP1, WSCD2, KMT2A, UNC13B, NXF1, PSMA1, SLC7A13, OR2M7, PCNX1, DCUN1D1, BDP1, AGTPBP1, MYORG, TRRAP, C8orf34, RFX6, LYN, TM9SF3, KHDC4, SMAD4, PDHA2, DIDO1, GJA8, LRP5, NBEA, LYST, TNR, NUP205, FRAS1, TDRD6, HMCN1, PCLO, SLC15A1, CUL7, TMC2, ILF3, NXPE3, MC1R, KCNQ3, IPO9, LRP2, NLRP13, LRRC43, ATRX, MYH9, GPR139, PLPPR4, PKDREJ, SIPA1L1, ZNF493, KDM3B, MAP3K13, FBXW7, SLC35G5, CC2D1A, ARHGEF17, MYLK3, AFDN, OR5T1, HOXA3, GREB1, CHST1, SLC7A14, MYH13, SAMD9, TERT, KPRP, SLC26A7, SLC27A2, MTMR4, DET1, SAP130, TSPEAR, PLXND1, NEK5, ADCY10, FAM47B, OR2A25, OR1A1, GEN1, CRB1, PRAMEF2, ATXN7, CSF3R, PPP1R3A, PPP1R21, THEMIS, KRT84, HRH2, ANKRD33, OR4K5, CTNNB1, ZNF624, AMZ1, LTN1, PIK3CA, HOOK1, BLTP1, JMJD1C, ST6GALNAC3, STXBP5L, NOTCH4, ANK1, ROBO4, OR52N5, MDH1B, TAS2R1, ZNF646, RYR1, ASH1L, NCAPD3, ZNF254, CFAP77, RGL1, CDH8, DSG3, TNRC6A, ACTL6B, RPN2, SMC5, LINS1, ACVR1C, PDGFRA, TIA1, SMCHD1, NAV3, USP54, FLRT2, KMT2C, EDEM2, DCAF1, ZNF233, IGF1R, TEX14, CRYBG1, NLRP8, ZNF700, RAB14, COL1A2, DSEL, ZZEF1, CYP8B1, PPL, TMC1, BRD10, KIF4A, WIZ, RB1, CEP83, OR2T6, SPOPL, TENM4, PCDH15, FLAD1, CCDC27, CLPTM1, PNKD, NAT10, RC3H1, RECQL5, CFAP20DC, AFF4, CUL4B, CPED1, N4BP1, KAT6A, PTEN, CACNA1E, CNTLN, PRX, CUL9, OR10K2, CREB3L2, KDM2B, OR6F1, SPPL2B, RP1L1, CCDC63, PRKCB, ZNF365, PHF24, APC, GCNA, HERC1, OR2G2, EVPL, OSBPL6, BRAF, CUBN, ELAPOR1, MACF1, GABRB1, MTCL2, CFAP61, IGSF10, ZNF236, NF2, MYH4, SRCAP, MEI1, CELSR1, EML5, PTPRN, ACTB, GRM8, MUC5B, RNF40, ATM, NLGN1, MAGEC2, SLCO1C1, C12orf42, MYH15, TRPM6, APOB, OR14I1, ZFYVE9, GRIK3, SUPT20H, FAT3, CFAP54, BSN, UROC1, LRRK2, ARHGEF26, AP3B2, MROH9, PCDHA3, STS, EGFR, FLT3, ABCA8, TMEM132E, SYNE2, ACSBG2, SPTA1, KCNJ6, ABCC9, SETD5, OTOF, KCNQ5, RELCH, AFF3, KRAS, COL4A1, NHS, ZNF366, SYDE2, HTR5A, ZSWIM3, GABRB2, LHFPL6, AFF2, SCAF4, OR5M8, COL5A3, ABHD2, P2RY1, CYP3A4, OR5M11, NRAS, S1PR1, SACS, CDH10, THBS2, SVIL, CHD8, BRCA2, MAD1L1, CCDC136, OBSCN, ZNFX1, ZNF518A, NINL, SLC35G3, GNB1L, FKBP6, GBP5, MYH1, ALPK1, RUFY3, KIAA1210, OR6Y1, POTEB2, GABBR2, USP34, MMP16, IMPG2, SLC5A7, RASSF9, CHD3, TLK2, ZNF521, CYP4F2, TEX47, FERMT1, GABRA4, SLC45A1, PIP4P2, RYR2, DCAF12L1, COL4A2, NFAT5, ZNF407, SMG8, INTS6L, ZCWPW1, POM121, SPEN, YEATS2, WASF3, DICER1, MBTPS1, ALS2, NF1, KCNIP4, MN1, IL6, ARHGAP30, EPHA8, ANK2, APBA2, AHNAK, SLC1A6, FAM13A, F2, ZDBF2, KCNA1, ZNF470, SLC6A16, OR8H2, IL12RB2, ADGRL4, MVP, NPSR1, FRY, HRAS, LRP4, FAM13C, FAM133A, NYNRIN, CHD9, ULK1, MAST1, LAMA5, CHRNA7, CCDC71, WFS1, EGFLAM, ERMN, ROCK1, HYDIN, NOX4, EHBP1L1, TEX15, TAS2R40, ZNF488, CYP2C18, WT1, ZNF804A, OR51T1, CSMD3, DMD, ROBO2, ARID1A, UBQLN3, EPHA6, SPATA31H1, COL6A5, LRFN2, USP29, SLC26A11, ABCA13, C8orf74, NOMO1, P2RX2, TMCC1, MMAA, RBM12B, DHX37, NOVA1, FMN2, MPHOSPH10, SUN1, EFCAB12, CDH2, RNF213, SMC1B, TSGA10, BCORL1, CWH43, CTC1, VCAN, HELB, CNNM1, OR2T1, SYNPO2, MAGEC1, CASP8AP2, ZPLD1, ATRIP, MYCBP2, PAPPA2, DNAAF11, FAT4, KRT6B, DOCK2, PDZRN4, CDC42BPG, SETD2, TCHH, PARM1, DIO3, SLCO2A1, DST, MIPEP, CLSPN, OR2C3, PKHD1, SPATA31D1, NSD1, DLEC1, RFX2, SCN1A, AXDND1, CLCN4, CTTNBP2, SZT2, DCAF8L2, ZCCHC8, RGS9, ZFP36L1, NEXMIF, ZNF518B, FRMPD2, FER1L6, KMT5B, SEMA3C, ATP10D, EFCAB6, ACO2, STK11, PRRC2A, CHGB, ACSF2, STARD8, SOX11, PDZRN3, TBC1D8, CYP4F12, TLK1, FGFR3, CACNA1G, TCIRG1, TNFSF13B, SPOCD1, CTCF, RUNX1T1, CCNB3, CCDC186, ADAMTS16, SYCP2, TMEM255B, SF3B1, SPZ1, FHOD3, GABRA6, UTRN, CHRM3, TOP3B, ZMYND8, ARID5B, OPCML, POU4F2, KIAA1549L, SLCO1B1, GLB1L2, IQUB, DNAH7, GCNT2, IFT122, TRIP12, DYNC1H1, CABIN1, NLRP11, MMRN2, AFTPH, MYO3B, ENTPD3, DSC1, TMEM132B, DPYS, TP53, DLGAP2, SUCO, SSTR4, DSG1, DAGLA, SOS1, DOCK4, INTS5, AJAP1, CNOT1, PRDM1, SEMA5B, HSP90AA1, TRIOBP, EPHB1, MMEL1, HR, KIFAP3, MFRP, RAD54L2, COL15A1, MYO9A, CIC, CNTN1, MROH2B, REXO1, IDH1, C3orf52, GUSB, TEK, KIAA1549, CCDC88A, STRC, MYT1, SLC2A14, TRPS1, BDNF, SAGE1, AOX1, TTN, TAF6L, OR52I2, PAPPA, OR5W2, MYH11, ZNF462, CCDC83, GRIN2B, PTDSS1, SMC6, SORCS3, PLGRKT, SCN5A, FMO2, SPAG17, AMPD1, OR51I2, CACNA1C, NUP98, TARBP1, POTEE, NIT2, PDE4DIP, NPC1L1, MON2, XIRP2, PLEKHH2, CAVIN4, FOXP2, FSTL5, MED12L, DCAF7, POF1B, PPP4R1, TDRD1, USP9X, NIBAN3, SMC4, AMBRA1, EEF1A1, CACNA1D, RERE, ZFP64, ESX1, PKD1L1, TFDP1, CNTNAP2, HDX, ANKHD1, DNAJB2, ABLIM3, NCKAP5, DENND2C, RANBP17, TRIP11, GOLGA3, UBR4, RP1, TMEM132D, KIF2B, USH2A, CTSF, INTS1, PTPN11, PLD5, UGT2B7, EP400, CA10, EYS, LRRCC1, USP48, TRPC4AP, MUC16, HIPK1, BPTF, GRM3, KIF3B, MROH7, TCN1, MCC, RIMS2, PCNX2, PTPRJ, TLR4, SETX, TAS2R20, NLRP14, TMPRSS11A, OR4D11, SH3TC1, NOS3, KCNJ2, NAA20, LLGL1, HIVEP1, ADCY2, OR2L13, DISP3, OR13C3, CFAP44, OR10AG1, OR4M1
Column: supptable1_tcgapancancer_cox_regression_bbab256.xlsx-LASSO-gene_name
Caption: in several aspects. First, the selected model included a very small number of variables (**Supplementary Table 1**)  Click here for additional data file

Genes (683): FLT3, FER1L6, ARID1A, NFAT5, MUC5B, CHST1, DAGLA, DNAAF11, CDH8, PAPPA2, NSD1, OR5W2, CHRM3, PRDM1, DHX37, NIBAN3, RNF40, LRP4, KAT6A, TLK2, ABCA13, TYR, NAA20, DCAF8L2, ANKHD1, CDH10, FRY, ZCWPW1, OR5M11, COL15A1, OR2G2, CTCF, GOLGA3, LLGL1, MROH7, MIPEP, TARBP1, KRT84, CGB8, PLXND1, PRICKLE1, UBR4, GABRA6, OR52I2, CACNA1C, SYNE2, CTTNBP2, CLPTM1, DNAH8, ZCCHC8, ZNF254, SPATA31H1, RECQL5, FAT3, JMJD1C, PTPRJ, CCDC63, LYST, COL4A2, ARID5B, AHNAK, ATP13A3, RAD54L2, ZNF700, IFT122, ASH1L, NYNRIN, ALG10B, INTS6L, POU4F2, DOCK2, SMC6, ACSBG2, TMPRSS11A, EPHA6, ZFP64, KCNIP4, SLC35G5, PKD1L1, HAO1, MROH9, FLAD1, SETD2, SPTA1, OR5M8, DST, NHS, SPATA31D1, GEN1, MYH4, MFRP, ADCY2, ACO2, EVPL, PCDH15, UGT2B7, OR52N5, KPRP, PJVK, MBTPS1, USP29, PLD5, FAM13A, CFAP61, SAMD9, STRC, NAV3, TBC1D8, RC3H1, CCDC88A, AKAP9, CEP83, CUBN, KMT5B, PTPN11, ZNF236, GSDMA, SULF1, BPTF, TRIP11, LHFPL6, RELCH, CNTN1, SF3B1, CABIN1, SLCO1C1, ATRX, SLC7A14, ATRIP, ARHGAP30, ZMYND8, OR2T1, MPHOSPH10, OBSCN, OR1A1, DISP3, TMC1, IMPG2, RP1, HPS6, LIPE, GSDMC, MYH13, P2RY1, SLCO2A1, ARHGEF17, SOS1, MYLK3, HRH2, CTSF, CHD3, TSGA10, SCN5A, POTEB2, PAPPA, DCAF1, MYH15, PDHA2, TNR, ZNF521, ELAPOR1, CYP2C18, ZPLD1, ZDBF2, GRM3, ARHGAP36, CACNA1D, KIF2B, ZNF518A, SUCO, POF1B, IQUB, CHRNA7, MC1R, CCDC27, TCN1, TMEM255B, SLC6A16, ACTL6B, HIPK1, CYP4F2, LTN1, HRAS, F2, SPOPL, NXF1, OR51T1, EGFR, KIFAP3, ATXN7, EPHA8, ZFYVE9, CUL9, SUN1, CCDC136, OR8H2, ROBO4, XIRP2, GBP5, USP48, PRRC2A, S1PR1, PARM1, GNB1L, GLB1L2, TMEM132B, FRAS1, PCLO, OR51I2, WASF3, OR2A25, WFS1, MEI1, OR10AG1, EFCAB12, UTRN, ANK2, ILF3, ATM, TRPM6, PCNX2, KMT2A, POM121, DET1, OR6Y1, ZNF365, SLC45A1, RASSF9, SLC15A1, OR6F1, PPP1R21, DICER1, BDP1, NCKAP5, TNFSF13B, UROC1, DCAF7, CHD8, MACF1, DCUN1D1, MN1, SORCS3, RYR2, MYO9A, TOP3B, FERMT1, IDH1, SLC1A6, RB1, NLRP11, USP34, MDH1B, OR4M1, PCDHA3, SSTR4, MUC16, ERMN, MCOLN3, HOXA3, NEK5, CA10, COL4A1, DOCK4, THBS2, AFF3, DNAH7, ZNF233, TRPC4AP, REXO1, GABRB2, MON2, SLC27A2, SPAG17, NME9, SPOCD1, NBEA, SEPTIN12, HIVEP1, CYP3A4, ZNF407, KRAS, FAM13C, HTR5A, PCNX1, LINS1, GABBR2, MAGEA12, USP9X, PSMA1, CCDC83, MYH7, DNAJB2, MMEL1, PDGFRA, BDNF, RBM11, STYXL2, SYDE2, MARCHF4, CLSPN, CLCN4, CELSR1, AJAP1, DSEL, NRAS, CNTLN, DLGAP2, HR, FRMPD2, SETD5, AMPD1, ERC2, LRRK2, OR14I1, MAP3K13, LRRC43, STK11, PPP1R3A, ZNF451, MVP, CCDC186, MYCBP2, OR2C3, IGSF10, C12orf42, HOOK1, TLR4, FYB2, TFDP1, ZNF804A, THEMIS, TDRD6, KIF20B, LRP5, KCNQ5, TCHH, GBF1, TSPEAR, DSG1, CDH2, COL6A5, EDEM2, NOMO1, TMEM132E, KIAA1549, CTNNB1, MMP16, VCAN, PTDSS1, LRFN2, NF1, ANKRD33, CPED1, MTMR4, APBA2, SMG8, RBM12B, C3orf52, USH2A, P2RX2, NEXMIF, NOS3, TEX47, RFX6, CNTNAP2, RNF213, INTS1, ZNF366, TMCC1, SLC26A11, SCN1A, KRT6B, RGL1, DLEC1, TM9SF3, KMT2C, SULT1B1, IL16, OR4K5, SEMA3C, FKBP6, ACVR1C, CYP4F12, ALS2, EYS, APOB, NUP205, FSTL5, OSBPL6, TRIP12, KIF4A, RUNX1T1, KDM2B, HYDIN, ROBO2, LRP2, SOX11, MYH11, SAP130, CYP8B1, TMC2, TRPS1, LMNTD1, MAST1, ZNF624, GCNT2, PDZRN4, TMEM132D, PTEN, ZNF470, SMC4, PIP4P2, KCNJ6, DYNC1H1, SYCP2, EP400, NLRP13, NPAP1, AMBRA1, STXBP5L, BCORL1, TERT, TEX15, FMN2, ARHGEF26, PRAMEF2, FLRT2, SLC7A13, KCNA1, EGFLAM, ADGRL4, OTOF, ZZEF1, FMO2, HSP90AA1, MED12L, BSN, TTN, CRYBG1, SPPL2B, IL6, CDC42BPG, PDZRN3, LRRCC1, WT1, NOX4, SORL1, MMRN2, MCC, SACS, KCNJ2, NCAPD3, GABRA4, GRIK3, NINL, SRCAP, OPCML, AMZ1, FAM133A, OR2T6, ZSWIM3, RFX2, AFF2, EHBP1L1, ACTB, CAVIN4, NUP98, STS, MAGEC2, TDRD1, DTNA, OR2M7, DENND2C, RIMS2, CUL4B, AFDN, GJA8, CDH9, TRRAP, TRIM58, SZT2, RAB14, CNNM1, ZNF804B, CTC1, CFAP54, PNKD, CNOT1, SMC1B, DIO3, FDXR, EPHB1, TCIRG1, POTEE, NF2, SLC2A14, KHDC4, SYNPO2, ABCC9, HERC1, OR10K2, DCAF12L1, SLCO1B1, ROCK1, CRB1, OR5T1, FHOD3, PLPPR4, MYH1, YEATS2, COL5A3, AFF4, NLGN1, GREB1, PLEKHH2, PIK3CA, PTPRN, PRKCB, NPSR1, TENM4, SEMA5B, EPHA5, TET1, IDH2, SPEN, HMCN1, APC, EML5, STARD8, MYT1, HELB, SCAF4, SLC5A7, PDE4DIP, CFAP20DC, ZNFX1, GUSB, DIDO1, KIF3B, TAS2R1, ACSF2, NXPE3, TEK, C8orf34, NLRP14, CHGB, SPZ1, BRD10, ULK1, EEF1A1, AFTPH, SMAD4, USP54, BRAF, CREB3L2, GABRB1, TIA1, ZNF646, UNC13B, ST6GALNAC3, WIZ, OR2L13, ZFP36L1, NPC1L1, OR4D11, SETX, NIT2, PLGRKT, SIPA1L1, FAT4, CCDC71, DPYS, PPL, KIAA1549L, RGS9, ADAMTSL3, ADCY10, SAGE1, SLC35G3, BRCA2, IGF1R, MROH2B, DSG3, MLLT10, FAM47B, C8orf74, TAF6L, SI, MYH9, IL12RB2, PHF24, ZNF518B, RERE, LAMA5, CASP8AP2, ZNF493, DSC1, NOVA1, FGFR3, RYR1, UBQLN3, PPP4R1, MMAA, EFCAB6, ESX1, CFAP44, LYN, KIF26B, PKD2, CC2D1A, AGTPBP1, TRIOBP, TEX14, NLRP8, NAT10, WSCD2, COL1A2, SMCHD1, SH3TC1, ADAMTS16, ATP10D, TAS2R40, TNRC6A, CACNA1G, DMD, TLK1, CWH43, GPR139, FBXW7, CSF3R, AXDND1, RUFY3, OR13C3, GRIN2B, FOXP2, INTS5, CFAP77, MYO3B, SLC26A7, ZIC1, PKDREJ, SUPT20H, RANBP17, ABCA8, MAD1L1, KIAA1210, CACNA1E, GCNA, CUL7, TAS2R20, ENTPD3, ABHD2, RPN2, KCNQ3, RP1L1, AP3B2, PKHD1, GRM8, MTCL2, CHD9, BLTP1, MAGEC1, ABLIM3, TP53, N4BP1, ZNF536, IPO9, ALPK1, HDX, AOX1, CIC, TTLL7, SVIL, PRX, MYORG, ZNF462, SMC5, KDM3B, NOTCH4, ANK1, GABRG2, CCNB3, CSMD3
Column: supptable1_tcgapancancer_cox_regression_bbab256.xlsx-LASSO-gene_id
Caption: in several aspects. First, the selected model included a very small number of variables (**Supplementary Table 1**)  Click here for additional data file

Paper: PMC8575036 (part 2 of 2)
